Paper: PMC10312674
Gene lists read by software from the paper's tables and supplementary files (Rummagene). Names were converted to human gene symbols, whatever the organism studied; row order is not kept.

Column: media-7.xlsx-Supplementary_Table_1-Unnamed_1
Caption: especially high recovery rates for hsPRS-v2 interactions with a known structure including homologous structures (**Supplementary Table 1**)  Supplementary Table 1: hsPRS-v2 interactions supported by structures or homologous structures
Genes (29): PEX14, GRB2, CDK2, LSM3, BAK1, CGA, BDNF, BAD, ARF1, JUNB, PEX19, PSMD4, PPP3CA, DR1, GTF2F1, RAC1, CBLB, SKP1, RCC1, AKT1, LCP2, ERBB3, SMAD1, XIAP, IGF2, HBA2, FEN1, NCBP1, RHOA

Column: media-7.xlsx-Supplementary_Table_1-Unnamed_2
Genes (29): BTRC, PDPK1, PEX19, CKS1B, VAV1, HBB, RAD23A, GRB2, ARHGAP1, SKP2, PEX3, PPP3R1, GTF2F2, DRAP1, NCBP2, NCK1, CASP9, IGFBP4, PCNA, LSM2, BATF, RAN, ARFIP2, NRG1, SMAD4, CGB5, NTF4, BCL2L1, CASP7

Column: media-2.xlsx-Source_Data_Figure_2_and_EV5-Unnamed_2; media-2.xlsx-Source_Data_Figure_2_and_EV5-Unnamed_6
Caption: subunits for the three complexes, was systematically assessed with LuTHy and mN2H (Figure 2B, **Source Data Figure 2**)  Source Data Figure 2: Raw LuTHy and mN2H data for the multiprotein complexes
Genes (16): ABRAXAS2, PMF1, BRCC3, LAMTOR3, BABAM1, CENPC, DSN1, MIS12, LAMTOR2, BABAM2, NSL1, RRAGA, LAMTOR4, LAMTOR1, RRAGC, SHMT2

Column: media-1.xlsx-Source_Data_Figure_1-Unnamed_2; media-1.xlsx-Source_Data_Figure_1-Unnamed_4
Caption: of human proteins not known to interact (Choi et al, 2019), was also tested (**Source Data Figure 1**)  Source Data Figure 1: Raw LuTHy data for interactions in hsPRS-v2 and hsRRS-v2
Genes (249): BAK1, GP1BA, SHMT2, MAD1L1, GALK1, CKS1B, H1-2, BTC, ZCCHC9, STAC3, PGAP2, UGGT2, WDR41, GPD2, MUC7, SEMA4G, IGF2, CASP2, PEX16, LAT, CGB5, PPIL3, CSGALNACT2, TP53, RACK1, DEFA1, LMBR1L, BATF, COPB1, TSTD2, ZBTB25, NECTIN2, XIAP, NTF4, CENPA, ERBB3, SKP1, CA2, MOBP, DUT, HIF1A, SLC35G2, TM4SF4, BYSL, NFIB, NRG1, RAB3IP, GINS3, PPP6C, GRB2, NQO2, KHDC4, ATAD2, BEST1, ARFIP2, ZNF350, SCARB1, PPP3CA, GRIK2, HBB, NF2, CRADD, RBM3, BOC, ZNF688, VAV1, RIC3, GRAP2, MIIP, PLXNA4, CANX, PSMD4, NCBP1, ETF1, BDNF, DDIT3, BCL2L1, GCDH, NKX2-5, CRIPT, PTPRS, LSM2, HLA-DMB, ARSA, PDE4D, HNRNPLL, FKBP3, RAB3B, MAD2L1, HCLS1, JUNB, NUDT2, ASS1, CTCF, SF3A1, NUDT4, GTF2F2, PBX2, PEX11B, GADD45A, HDAC1, CD34, BAD, HPCAL4, MAOB, CWF19L1, SMAD4, DCTN6, PHF21B, RAC1, ITPA, CASP3, SALL2, IFIT1, CLEC2D, HBA2, MCCC1, PDGFRA, MNAT1, CLPTM1, OSM, SLC25A6, C3orf38, SMAD1, DRAP1, RIPK2, FAAP24, PROS1, ATP5PO, LMNA, DLX4, NDFIP1, BTRC, RCC1, STX5, CBLB, AKT1, VILL, ORC2, RB1, PSMD5, SYCE1, PCNA, DNAJA1, ABCF3, ZBTB16, CXCL11, MCM2, GTF2F1, SNX21, PSEN2, TIRAP, NUP62CL, PEX14, NONO, FANCG, FOS, PEX3, CGA, ARHGEF15, HGS, CDK2, NCK1, KLHL6, ORC4, MCM5, L3MBTL2, RGR, NPC2, FABP7, RXRB, PEX19, ITPK1, GPR18, DR1, ARHGAP1, NOD1, RHOA, RHOC, FEN1, LMNB1, NCBP2, PMCH, DCP1A, NPDC1, FANCA, CEBPG, UBE2I, STK25, REM2, EIF3E, NR3C1, ATF3, FAS, DBN1, UBLCP1, RFX3, PRRC2B, SKP2, NAT2, ARF1, IGFBP4, MCMBP, ZC3HC1, GMPPA, MAFG, SLC39A14, CNN1, MCM10, CD81, CASP7, APOD, LCP2, MCM3, PDE9A, PDPK1, PPP3R1, CASP9, ARL6IP6, HSP90AA1, BMP5, RTL10, NDP, LAMP2, MRPS25, PSMD12, LSM3, HBZ, RAD23A, RAN, GCG, FANCC, WDR62, ZNF213, PDHB, LUM, VEGFD, ACVR1, SLC22A15, CD151, ARMC1, FABP4, UBE2G2, NFE2L1, SERPINB3, CKB, SLC6A1, EMD, INPP1
